Paper: PMC4496221
Gene lists read by software from the paper's tables and supplementary files (Rummagene). Names were converted to human gene symbols, whatever the organism studied; row order is not kept.

Column: oncotarget-06-9341.pdf-2-Upregulation
Genes (22): ANPEP CAV1 CDA COL5A2 CXCL1 DNAJB6 EPB41L2 FHL2 GEM IL6 NEDD4 NT5E OXTR PEA15 PFKP PPME1 PRPS1 S100A2 SERPINE1 SGCE TAGLN TKT
